Paper: PMC11047005
Gene lists read by software from the paper's tables and supplementary files (Rummagene). Names were converted to human gene symbols, whatever the organism studied; row order is not kept.

Column: 13046_2024_3053_MOESM2_ESM.xlsx-Table_S1_Positively_TCGA-Correlated_Gene
Genes (1535): A1CF, AAMP, AAR2, AARS1, AARS2, AATF, ABAT, ABCC1, ABCC10, ABCF1, ABCF2, ABCF3, ABL2, ACACA, ACAD9, ACD, ACIN1, ACLY, ACRV1, ACSBG2, ACSF3, ACTMAP, ACTN4, ACTR5, ACVR2B, ADAT1, ADCK1, ADCY3, ADCYAP1R1, ADGRG1, ADGRL1, ADNP, ADRM1, AFDN, AGAP1, AGO2, AHCTF1, AHSA1, AIFM1, AK4, AKAP1, AKAP8, AKAP8L, ALG1, ALMS1, AMBRA1, AMELX, AMER1, AMMECR1L, AMOTL2, AMPD2, ANAPC1, ANAPC7, ANGEL1, ANKHD1, ANKRD11, ANKRD13B, ANKRD17, ANKRD27, ANKS1A, ANKS4B, ANP32A, ANP32B, AP1G1, AP3D1, APEX2, ARFGAP2, ARFGEF2, ARHGAP11A, ARHGAP11B, ARHGAP35, ARHGAP39, ARHGEF9, ARID1A, ARID1B, ARIH2, ASCC3, ASH1L, ASIC1, ASPM, ASXL1, ASXL2, ATAD2, ATAD3A, ATAD5, ATF6B, ATF7IP, ATIC, ATP11A, ATP2A2, ATP2C2, ATP9A, ATR, ATRIP, ATXN1L, ATXN2, ATXN2L, AUNIP, AURKA, AURKB, AVL9, AVPR1B, AXIN1, B4GALT5, BAG6, BAHD1, BARD1, BAZ1B, BAZ2A, BCL11A, BCL7A, BCL9, BCLAF1, BCOR, BCORL1, BEND3, BICRAL, BIRC6, BLM, BLMH, BLOC1S3, BLTP2, BLTP3A, BMS1, BOD1L1, BOP1, BPTF, BRAF, BRAP, BRCA1, BRCA2, BRCC3, BRD2, BRD4, BRD7, BRPF1, BRPF3, BRWD3, BTN2A1, BUB1, BUB1B, BYSL, C2CD3, CABLES2, CACNA1D, CAD, CALM3, CAMKMT, CAMSAP1, CASK, CASP2, CASP8AP2, CATSPERD, CBFA2T2, CBL, CBLN1, CBX1, CBX2, CBX5, CCAR1, CCDC137, CCDC86, CCDC9, CCDC93, CCDC97, CCNE1, CCNF, CCP110, CCT2, CCT3, CCT5, CCT6A, CCT7, CD2BP2, CDC123, CDC25A, CDC6, CDCA5, CDCA8, CDH1, CDK12, CDK13, CDK5R1, CDK5RAP1, CDK5RAP2, CDK8, CDR2, CDT1, CELF1, CELF3, CENPF, CENPI, CENPN, CENPO, CEP131, CEP152, CEP250, CEP72, CEP89, CFAP20, CFAP263, CFAP47, CFDP1, CHAF1A, CHAMP1, CHD2, CHD4, CHD6, CHD7, CHD8, CHEK1, CHERP, CHMP4B, CHTF18, CHTOP, CIAO2B, CIAPIN1, CIT, CIZ1, CKAP5, CLASP1, CLCN2, CLCN5, CLEC16A, CLNS1A, CLPB, CLSPN, CLUH, CMIP, CMSS1, CMTM4, CMTR1, CNKSR3, CNNM3, CNOT1, CNOT3, COA7, COG4, COG7, COG8, COPA, COPG1, COPG2, COPS7B, COQ7, COQ8A, COQ9, CORO7, CPAP, CPNE1, CPNE2, CPPED1, CPSF1, CPSF3, CPSF6, CPSF7, CRAMP1, CREBBP, CS, CSE1L, CSNK2A2, CSNK2A3, CSPP1, CSTF1, CSTF2, CT55, CTCF, CTCFL, CTNNBL1, CTPS1, CTPS2, CUL4A, CWC27, CYP2B6, DAXX, DBF4B, DCAF1, DCAF7, DCLRE1B, DCTN1, DCTN5, DDB1, DDI2, DDN, DDX1, DDX10, DDX18, DDX19A, DDX19B, DDX21, DDX23, DDX24, DDX27, DDX28, DDX39B, DDX42, DDX46, DDX50, DDX51, DDX54, DDX55, DGKD, DGKH, DGKZ, DHCR7, DHFR2, DHODH, DHX16, DHX30, DHX33, DHX34, DHX35, DHX37, DHX38, DHX57, DHX8, DHX9, DIAPH3, DIDO1, DIS3L2, DKC1, DNAAF10, DNAAF5, DNAJA3, DNAJC11, DNAJC14, DNAJC2, DNAJC5, DNAJC7, DNAJC9, DNMBP, DNMT1, DNMT3A, DNMT3B, DOCK9, DPF2, DPH2, DPP3, DRC4, DROSHA, DSN1, DTL, DUS2, DUSP16, DUSP9, DYNC1H1, DYNLL2, E2F1, E2F3, E2F4, E2F7, E2F8, EARS2, EDC4, EEF1E1, EEF2K, EEFSEC, EFTUD2, EHMT2, EIF2B5, EIF2S2, EIF3A, EIF3B, EIF3C, EIF3CL, EIF4A3, EIF4G1, EIF4G3, EIF4H, EIF5B, EIF6, ELAVL1, ELMO2, ELP1, EMC1, EMC8, EML4, ENOX2, EP400, EPB41, EPC2, EPHA8, EPHB2, EPOP, EPPK1, EPRS1, EPS15L1, ERAL1, ERBB3, ERC1, ERCC2, ERCC6L, ERGIC3, ERICH1, ESF1, ESPL1, ESRP2, ETV3, EWSR1, EXO1, EXOC2, EXOC4, EXOSC2, EXOSC7, EYA3, EZH2, F2, FAAP24, FAM111B, FAM168B, FAM171A1, FAM199X, FANCA, FANCB, FANCI, FARSA, FASN, FAT1, FBL, FBXL19, FBXO21, FBXO31, FBXO45, FCSK, FEN1, FIGNL1, FIP1L1, FIRRM, FITM2, FLVCR1, FOXE3, FOXK1, FOXK2, FOXM1, FOXN4, FOXO3, FOXO3B, FOXRED2, FTO, FTSJ3, FUBP3, FUS, FXR1, G6PD, GALNS, GAN, GANAB, GAR1, GATAD2A, GCC1, GCLC, GCN1, GDAP1L1, GDF11, GEMIN5, GFOD2, GGA2, GGNBP2, GID8, GIGYF2, GINS2, GINS3, GINS4, GLG1, GLYR1, GMEB2, GMPS, GNAS, GNG4, GNL1, GNL3, GNL3L, GOLGA6L1, GOLGA6L6, GON4L, GOSR1, GOT2, GPAT4, GPATCH1, GPATCH4, GPATCH8, GPC4, GPHN, GPI, GPR179, GPT2, GRHL2, GRIPAP1, GRWD1, GSE1, GSK3A, GSK3B, GSPT1, GSS, GTF2A1, GTF2F1, GTF3C1, GTF3C2, GTPBP3, GTPBP4, GYG2, GZF1, HARS2, HAUS5, HAUS7, HCFC1, HDAC2, HDAC8, HDGF, HEATR1, HEATR3, HECTD4, HELLS, HELZ, HELZ2, HERC1, HERC2, HIF1AN, HIP1, HIRA, HIRIP3, HIVEP1, HJURP, HKDC1, HMCES, HMGB2, HMGB3, HNF1A, HNF4A, HNRNPA1, HNRNPA1L2, HNRNPA2B1, HNRNPA3, HNRNPD, HNRNPH1, HNRNPH2, HNRNPH3, HNRNPK, HNRNPL, HNRNPM, HNRNPR, HNRNPU, HNRNPUL1, HNRNPUL2, HROB, HS6ST1, HSD17B10, HSDL1, HSP90AA1, HSP90AB1, HSPA9, HSPBP1, HSPD1, HSPE1, HSPH1, HTATSF1, HTT, HUWE1, HYOU1, IARS1, ICE1, IFT54, IFT56, IGF1R, IGF2R, IK, ILF2, ILF3, ILRUN, IMMT, IMP4, IMPDH1, INCENP, ING5, INO80, INTS1, IPO4, IPO9, IQGAP3, IRAK1, IRGQ, ISG20L2, IST1, ISY1, ITFG2, ITPR3, IWS1, IZUMO2, JADE3, JARID2, JMJD8, KANK1, KANSL3, KARS1, KASH5, KAT6A, KAT6B, KAT7, KAT8, KATNB1, KATNIP, KBTBD6, KBTBD7, KCNJ14, KCNMB3, KDM1A, KDM2A, KDM2B, KDM3B, KDM4A, KDM5A, KDM5C, KHDRBS3, KHK, KHSRP, KIAA1549, KIAA1958, KIDINS220, KIF14, KIF15, KIF18B, KIF20A, KIF21A, KIF22, KIF23, KIF24, KIF2A, KIF2C, KIF3B, KIF4A, KIF4B, KIFC1, KLF14, KLHDC4, KLHL23, KLHL29, KLHL36, KLRG2, KMT2A, KMT2B, KMT2C, KMT2D, KNOP1, KNTC1, KPNA2, KPNB1, KRI1, LARP1, LARP4B, LARS2, LAS1L, LBR, LDHB, LDLRAD3, LEO1, LIG1, LIG3, LIPE, LMNB1, LMNB2, LMTK2, LNX2, LONP1, LONP2, LRIG1, LRP4, LRP6, LRP8, LRPPRC, LRRC20, LRRC37A, LRRC37A3, LRRIQ1, LRTM3, LSG1, LSM14A, LSM14B, LTV1, LUC7L2, LYAR, MACF1, MAD1L1, MAGEB6, MAGOH, MAP3K13, MAP3K20, MAP3K21, MAP3K4, MAP3K7, MAP4, MAP7, MAP7D2, MAPKAPK5, MAPRE1, MAZ, MBTPS1, MC3R, MCM10, MCM2, MCM3, MCM3AP, MCM4, MCM6, MCM7, MCM8, MDC1, MDN1, MEAK7, MED1, MED12, MED13L, MED14, MED20, MED24, MED29, MEPCE, METTL13, MEX3A, MFN2, MFSD2B, MGA, MGAT5, MGRN1, MIEF1, MKI67, MLLT6, MLYCD, MMS22L, MOCS3, MON1B, MORC2, MPHOSPH10, MPP1, MRE11, MRGBP, MRPL9, MRPS5, MRPS9, MRTFB, MSH2, MSH6, MSL2, MTA2, MTBP, MTCL2, MTG2, MTHFD1, MTHFD1L, MTHFSD, MTIF2, MTMR1, MTO1, MTOR, MTR, MUC21, MVB12B, MYB, MYBBP1A, MYBL2, MYC, MYCBP2, MYH14, MYH7, MYH7B, MYO10, MYO9A, NAA25, NABP2, NACC1, NAE1, NAP1L4, NASP, NAT10, NAV2, NBAS, NBPF9, NCAPD2, NCAPD3, NCAPG2, NCAPH, NCBP1, NCBP2, NCOA3, NCOA5, NCOA6, NCR3LG1, NDE1, NEIL3, NEK4, NELFCD, NEMP1, NES, NEU3, NF1, NFATC3, NFIX, NFRKB, NFS1, NFXL1, NFYA, NIP7, NIPBL, NKPD1, NKRF, NLE1, NLN, NLRP11, NMT1, NOAZFP, NOB1, NOC2L, NOL10, NOL4L, NOL6, NOL8, NOLC1, NOM1, NOMO1, NOMO2, NOMO3, NONO, NOP14, NOP2, NOP58, NOP9, NOTCH1, NPHP4, NPRL3, NR1I2, NR6A1, NRF1, NSD1, NSD2, NSMCE1, NSRP1, NSUN2, NUAK2, NUCLEOLIN, NUDC, NUDT21, NUDT3, NUDT5, NUP107, NUP153, NUP155, NUP160, NUP188, NUP205, NUP210, NUP214, NUP62, NUP93, NUP98, NUTF2, ODF2, OGFOD1, OPA1, OPA3, OPRK1, ORC1, ORC6, OSBPL2, OTUD5, OTULIN, PA2G4, PABIR2, PAF1, PAGR1, PAICS, PALB2, PALD1, PARD3, PARD3B, PARG, PARN, PARP1, PASK, PATL1, PAXIP1, PC, PCIF1, PCLO, PCNT, PDAP1, PDCD11, PDCL3, PDF, PDHA1, PDP2, PDPK1, PDPR, PDS5B, PES1, PEX5, PFAS, PFDN2, PFDN6, PFKM, PHAF1, PHB1, PHF14, PHF20, PHF3, PHF8, PHKA1, PHKA2, PHLPP2, PHRF1, PIEZO1, PIGU, PIK3R4, PIN4, PKMYT1, PKP4, PLA2G4E, PLAGL2, PLCG1, PLEKHA7, PLK1, PLK4, PLXNA1, PMFBP1, PNN, POFUT1, POLA1, POLA2, POLD1, POLD2, POLE, POLQ, POLR1A, POLR1B, POLR1C, POLR1E, POLR1G, POLR2C, POLR3A, POLR3B, POLR3E, POLR3K, POM121, POMK, POP1, POTEF, POU2F1, POU5F1B, PPAN, PPARGC1B, PPIF, PPIG, PPM1G, PPME1, PPP1R10, PPP1R9B, PPP2R1A, PPP2R5D, PPP5C, PPRC1, PRC1, PRDM15, PRDM4, PRKAR2A, PRKCSH, PRKDC, PRMT1, PRMT7, PROSER1, PROSER3, PROX1, PRPF19, PRPF3, PRPF31, PRPF6, PRPF8, PRPS1, PRR11, PRR12, PRRC2A, PRRC2B, PRRC2C, PSKH1, PSMA7, PSMC3IP, PSMC4, PSMC5, PSMD1, PSMD2, PSMD4, PSMD7, PSME3, PSME3IP1, PSME4, PSPC1, PTBP1, PTCD1, PTCD3, PTCH1, PTPN1, PTPN11, PTPRK, PTX4, PUM1, PUM3, PUS1, PUS7, PVR, PYCR2, QTRT2, R3HDM1, R3HDM2, RAB11FIP3, RAB11FIP4, RACGAP1, RAD51D, RAD54L, RAD54L2, RAE1, RALGAPA2, RALGAPB, RALY, RANBP10, RANBP2, RBBP6, RBBP7, RBL1, RBM10, RBM12, RBM15, RBM15B, RBM17, RBM19, RBM26, RBM28, RBM33, RBM39, RBM8A, RBMXL1, RCC1, RCC2, RECQL4, REPS1, REV3L, REXO4, RFC1, RFC3, RFC4, RFWD3, RIF1, RIOK1, RLIM, RMI2, RNASEH1, RNASEH2A, RNF114, RNF123, RNF168, RNF20, RNF214, RNF220, RNF40, RNF43, RNF6, RNF8, RNFT2, RNPS1, RPAP1, RPGRIP1L, RPIA, RPL7L1, RPN2, RPRD1B, RPRD2, RPTOR, RPUSD2, RRM1, RRN3, RRP1, RRP12, RRP1B, RRP9, RRS1, RSF1, RSPRY1, RSRC1, RTF2, RUMY1, RUMY4, RUVBL1, RUVBL2, SACK1D, SAE1, SAFB, SAFB2, SAMD4B, SAP130, SART1, SART3, SATB2, SATL1, SBNO1, SCAF1, SCAF4, SCAF8, SCAP, SCARB1, SCD, SCFD2, SCML2, SEC23B, SEC24C, SELENOI, SEM1, SEPHS1, SERINC5, SERTM1, SET, SETD1A, SETD1B, SETD2, SETD5, SETD6, SETDB1, SF1, SF3A3, SF3B1, SF3B2, SFMBT1, SFPQ, SFSWAP, SHCBP1, SHKBP1, SHPRH, SHROOM2, SHROOM4, SIK3, SIN3A, SKA3, SKIC2, SKIC3, SKP2, SLC19A1, SLC1A4, SLC1A5, SLC29A1, SLC38A7, SLC38A8, SLC39A7, SLC3A2, SLC4A1AP, SLC5A6, SLC6A4, SLC6A6, SLC7A1, SLC7A5, SLC7A6, SLC7A6OS, SLC9A8, SLTM, SLX4, SMARCA2, SMARCA4, SMARCAL1, SMARCC1, SMARCC2, SMARCD1, SMARCD2, SMC1A, SMC2, SMC3, SMG1, SMG5, SMG7, SMG9, SMPD4, SMYD3, SMYD5, SND1, SNRNP200, SNRPA1, SNRPD2, SNRPE, SNRPF, SNTB2, SNX27, SOCS7, SON, SP2, SPAG5, SPATA13, SPATA2, SPATA33, SPEN, SPG7, SPIN3, SPINDOC, SPIRE2, SPTAN1, SPTBN1, SRC, SRCAP, SRF, SRPK1, SRRM2, SRRT, SRSF1, SS18L1, SSRP1, STAG1, STAG2, STARD7, STAT5B, STAU1, STEEP1, STIP1, STK4, STRN, STRN4, STT3A, STX16, STX4, SUPT16H, SUPT20H, SUPT5H, SUPT6H, SURF6, SUV39H1, SYMPK, SYNCRIP, SYNJ2, SYT7, TACC2, TACC3, TAF1, TAF15, TAF1C, TAF1L, TAF3, TAF4, TAF4B, TAF8, TANGO6, TAOK1, TARDBP, TARS2, TASOR2, TATDN2, TBC1D10B, TBC1D16, TBC1D24, TBC1D4, TBC1D5, TBCD, TBL3, TCAF1, TCF19, TCF20, TCF3, TCFL5, TCHP, TCOF1, TCP1, TEDC2, TELO2, TENT4A, TENT4B, TERF2, TET3, TEX261, TFAP4, TFCP2, TFDP1, TGFBRAP1, TGIF2, THADA, THAP11, THOC2, THOC6, TICRR, TIMELESS, TIMM8A, TKT, TLN1, TM9SF4, TMEM151B, TMEM164, TMEM186, TMEM201, TMPPE, TNPO2, TNPO3, TNRC18, TNRC6A, TNS3, TOMM34, TOMM40, TOP1, TOP1MT, TOP2A, TOP2B, TOPBP1, TOX3, TP53BP1, TP53BP2, TPR, TPX2, TRAIP, TRAP1, TRAPPC9, TRH, TRIM24, TRIM26, TRIM28, TRIM39, TRIM44, TRIM56, TRIO, TRIP13, TRMT11, TRMT2B, TRMT61A, TRPC4AP, TRRAP, TSEN2, TSLIG3A, TSLIG3B, TSR1, TSR2, TTC17, TTC27, TTF2, TTI1, TTLL2, TTLL4, TTLL5, TTPAL, TUBB, TUBGCP3, TUBGCP4, TUFM, TULP4, TUT1, TWNK, TXLNG, TYW1, U2AF1, U2AF2, U2SURP, UBA1, UBAP2, UBAP2L, UBE2C, UBE2O, UBE2V1, UBFD1, UBIAD1, UBN1, UBP1, UBQLN4, UBR2, UBR3, UBR4, UBR5, UBTF, UBXN7, UCK2, UCKL1, UGGT1, UHRF1, UMODL1, UMPS, UPF1, UPF2, UPF3B, UQCC1, URB1, URB2, URI1, USP10, USP13, USP24, USP27X, USP31, USP36, USP39, USP4, USP49, USP5, USP7, USP9X, UTP14A, UTP20, UTP25, UTP3, UTP4, VAC14, VAPB, VARS1, VAV2, VCP, VDR, VIL1, VPS4A, VPS52, VWA8, WDHD1, WDR12, WDR3, WDR33, WDR35, WDR4, WDR43, WDR46, WDR5, WDR59, WDR62, WDR77, WDR82, WNT8B, WRNIP1, WWOX, WWP2, XAB2, XPC, XPO4, XPO5, XPO6, XPO7, XPOT, XRCC1, XRCC2, XYLB, YEATS2, YLPM1, YTHDC1, YTHDF1, YWHAB, YWHAG, ZBBX, ZBED3, ZBED4, ZBTB12, ZBTB2, ZBTB24, ZBTB39, ZBTB40, ZBTB8B, ZBTB9, ZC3H13, ZC3H15, ZC3H18, ZC3H4, ZCCHC14, ZFAT, ZFP64, ZFP69B, ZGPAT, ZHX3, ZKSCAN2, ZKSCAN8, ZMAT2, ZMYM3, ZMYND8, ZNF142, ZNF146, ZNF157, ZNF160, ZNF17, ZNF212, ZNF217, ZNF227, ZNF23, ZNF263, ZNF275, ZNF28, ZNF30, ZNF317, ZNF318, ZNF319, ZNF324, ZNF324B, ZNF326, ZNF335, ZNF337, ZNF343, ZNF350, ZNF391, ZNF445, ZNF462, ZNF470, ZNF473, ZNF48, ZNF490, ZNF507, ZNF525, ZNF526, ZNF551, ZNF565, ZNF574, ZNF598, ZNF607, ZNF616, ZNF619, ZNF623, ZNF629, ZNF646, ZNF665, ZNF687, ZNF696, ZNF704, ZNF74, ZNF740, ZNF749, ZNF761, ZNF765, ZNF766, ZNF777, ZNF778, ZNF786, ZNF790, ZNF8, ZNF830, ZNF845, ZNF875, ZNHIT6, ZP2, ZPR1, ZRSR2, ZSCAN10, ZSCAN25, ZSCAN29, ZSCAN32, ZSWIM3, ZSWIM5, ZWINT, ZXDC

Column: 13046_2024_3053_MOESM2_ESM.xlsx-Table_S2_Negatively_TCGA-Correlated_Gene
Genes (932): A1BG, ABCA10, ABCA5, ABHD17A, ABHD3, ABHD5, ABHD8, ABI1, ABRAXAS1, ABTB1, ACADM, ACADS, ACBD4, ACER2, ACKR4, ACTR10, ACVRL1, ADM, ADPRM, AFAP1L2, AGR2, AGR3, AHR, AKAP5, ALG2, ALKBH7, ALOX5, AMN1, ANAPC16, ANKMY2, ANXA1, ANXA2R, AOPEP, APOBEC3G, APPBP2, AQP3, ARF4, ARFGAP3, ARFIP1, ARHGAP15, ARL1, ARL6IP5, ARL8B, ARPC3, ARPC5, ARSA, ATF3, ATG12, ATG14, ATOSB, ATP6V0B, ATP6V0D2, ATP6V0E1, ATP6V1E1, ATP6V1G1, ATP8B4, AURKAIP1, AZI2, B2M, B3GALT4, B3GNT2, B4GALT1, BACE2, BAD, BAG1, BAK1, BARX2, BATF3, BBLN, BBOF1, BBS12, BBS4, BCAP29, BCAS1, BCL10, BDKRB1, BET1, BIK, BIRC2, BLVRA, BLZF1, BNIP1, BNIP3L, BOLA1, BORCS7, BRI3, BTBD6, BTC, BTD, BTF3L4, BTG1, BTG3, C1QA, C1QB, C1QTNF12, C1QTNF2, C1RL, C2CD4B, CA2, CAPZA2, CARD19, CASD1, CASP3, CASP5, CAST, CASTOR1, CATSPERB, CAV2, CAVIN3, CBR3, CBR4, CBY1, CCDC107, CCDC126, CCDC152, CCDC24, CCDC32, CCDC68, CCDC90B, CCK, CCL15, CCL28, CCNG2, CCPG1, CCR10, CD14, CD164, CD2, CD200R1, CD244, CD300LF, CD48, CD52, CD55, CD58, CD59, CD63, CD69, CDC42, CDC42EP5, CDC42SE2, CDHR4, CDKL3, CDKN1A, CDPF1, CEACAM4, CEBPD, CELF6, CEPT1, CFAP69, CFD, CFHR1, CGRRF1, CHCHD10, CHIC2, CHKB, CHMP1B, CHMP2B, CHMP6, CHURC1, CIMAP1B, CISD2, CLDND1, CLEC12A, CLEC18C, CLEC4A, CLEC7A, CLIC2, CLIC3, CMPK1, CMTM6, CNEP1R1, CNIH1, COA8, COMMD3, COQ10B, COQ4, CPEB2, CPEB4, CRB3, CREB3, CREB3L1, CREG1, CRIP1, CRIPT, CRYZL1, CSNK1G3, CSRP1, CTAGE1, CTBS, CTNS, CTSD, CTSE, CTSO, CYB5D2, CYBC1, CYP20A1, CYP3A4, CYP3A5, CYSTM1, DAD1, DAPP1, DCBLD1, DCUN1D4, DDA1, DENND2D, DENND6B, DERA, DERL2, DERL3, DGCR6, DGCR6L, DHRS3, DHRS9, DNAI1, DNAI4, DNAJB9, DNAJC1, DNAJC18, DNAJC28, DNAJC4, DPH3, DPP7, DR1, DRAM2, DTWD1, DUOX1, DUOXA1, DUSP11, DUSP28, DYNLT4, EBI3, ECI1, EID1, EIF1B, EIF4E3, ELL2, ELL3, ELMOD3, EMC3, EMC6, ENTPD8, EPN2, EPOR, EPS15, ERCC1, ERLEC1, ERP44, ESCO1, ETFRF1, ETV2, EVA1B, EVI2A, EVI2B, EXOC3L4, F3, FAAP20, FAM114A2, FAM120AOS, FAM131A, FAM151B, FAM162B, FAM177A1, FAM204A, FAM227B, FAM241A, FAM76A, FAM89B, FAS, FBXL15, FBXL5, FBXO33, FBXO8, FBXW10B, FBXW5, FCER1A, FCHO2, FDXR, FECH, FEM1C, FFAR2, FGD2, FGL2, FLCN, FOLR2, FOXD1, FPGT, FUOM, FXYD3, FYB1, GABARAP, GAS2L1, GCNT4, GCSAM, GFI1, GGACT, GGPS1, GINM1, GIPR, GLMP, GLRX, GLTP, GMFB, GMFG, GNA15, GNAQ, GNG10, GNG11, GNG12, GNG2, GNG5, GNPTG, GOLM2, GOLT1B, GON7, GPR108, GPR137B, GPR171, GPR18, GPR183, GPR34, GPR65, GPSM3, GPX1, GRAMD1C, GRAMD2B, GSAP, GSDMB, GSKIP, GSTO1, GTF2A2, GTF2B, GUK1, GZMA, GZMM, H1-2, HBP1, HCFC2, HCST, HDAC9, HEBP2, HELQ, HEPACAM2, HES4, HEXA, HEXB, HIGD1A, HIGD2A, HLA-DMB, HMG20B, HMOX1, HOXB2, HOXB7, HOXD1, HOXD8, HRH1, HS3ST1, HSBP1L1, HSCB, HSD17B11, HSD17B13, HSPA13, ICAM3, IER3IP1, IER5, IER5L, IFI27L1, IFI35, IFNAR1, IFNGR1, IFNGR2, IFT20, IFT27, IGFBP7, IKBIP, IKZF2, IL10, IL10RB, IL15, IL17RC, IL18, IL18RAP, IL1R2, IL7, IMPA1, INCA1, ING4, INPP5K, IRAG2, IRF2, ISCA1, ISG20, ITGAV, ITGB6, ITM2A, ITM2B, JAK2, JAML, JCHAIN, JKAMP, JTB, KANSL1L, KAT2B, KATNBL1, KBTBD3, KCNK7, KCTD9, KDELR3, KIAA0825, KIAA1191, KLF2, KLF4, KLHDC1, KLK1, KLRB1, KLRC1, KRCC1, LACTB, LAIR2, LAMTOR3, LAPTM4A, LCA5L, LCN2, LDAF1, LEPROT, LGALS3, LIMA1, LIMD2, LIPA, LIPT1, LITAF, LKAAEAR1, LMBR1L, LMF2, LMO4, LPAR6, LPXN, LRCH2, LRRC26, LRRC42, LRRIQ4, LST1, LXN, LY86, LY96, LYL1, LYPLAL1, LYRM9, LYSET, LYSMD3, MAFF, MAL2, MAN1B1, MAP3K8, MARCHF2, MAT2B, MATCAP2, MB, MCEE, MCOLN1, MDFI, MDM2, MDP1, MED18, MED19, MED31, MED7, MEI1, METTL25, METTL4, MFNG, MFSD11, MFSD8, MGAT1, MGAT2, MGST2, MGST3, MIA2, MICALL2, MICU3, MIEF2, MIEN1, MIER1, MIF, MILR1, MINDY3, MINPP1, MLPH, MMP23B, MMP28, MOB3C, MORF4L1, MPC1, MPDU1, MPG, MPPE1, MPST, MPZL2, MREG, MRPL34, MRPL41, MRPL43, MRPL54, MRPS6, MS4A6A, MS4A7, MT1H, MT1X, MT2A, MTFR1L, MUS81, MYL12A, MYL12B, NAA38, NAGLU, NAPG, NCK1, NCOA4, NDFIP1, NDUFB1, NDUFB4, NDUFB5, NDUFB6, NDUFV2, NECAP1, NECAP2, NEK7, NFKBIZ, NMRK1, NOXA1, NPC2, NPDC1, NRBF2, NT5C, NTAN1, NUDT2, NUDT22, NUDT6, OCEL1, OCIAD1, OSTC, OSTF1, OSTM1, OTUD1, OVCA2, P2RX1, P2RX4, P2RY10, P2RY13, P2RY14, PAFAH2, PDE4B, PDE4C, PDE4D, PDZK1IP1, PEX2, PGLS, PGRMC2, PHETA2, PHF1, PHLDA3, PHPT1, PHTF2, PHYKPL, PIGH, PIGP, PIGY, PIM3, PKIB, PLAC9, PLCL2, PLD4, PLEKHF2, PLGRKT, PLK3, PLPP5, PMP22, PNPLA8, PNRC1, POLD4, POLI, POU2AF3, PPCDC, PPCS, PPIAL4G, PPIC, PPM1M, PPM1N, PPP1R36, PPP2R3C, PPP2R5B, PPP3CA, PPP3CB, PRADC1, PRDM8, PRIMPOL, PRKAG2, PRRG4, PRSS22, PRXL2C, PSMG2, PSTPIP1, PTEN, PTGDS, PTGER2, PTPN22, PTPRCAP, PTTG1IP, PXDC1, PYROXD1, R3HDM4, RAB14, RAB18, RAB27A, RAB27B, RAB2B, RAB33B, RAB42, RAB8B, RABAC1, RAC2, RAP1A, RAP1B, RAPGEF3, RARRES1, RARRES2, RASL10A, RASSF6, RDH5, REEP3, REEP5, REG4, RELL1, REP15, RER1, RFESD, RGCC, RGL4, RGS1, RGS18, RGS3, RHOC, RILP, RIOK3, RIPK3, RIT1, RNASE6, RNASEK, RNF11, RNF14, RNF144B, RNF185, RNF207, RNF215, RNF7, RO60, RPS19BP1, RPS27L, RRAS, RTP4, RUFY2, RWDD2A, RWDD2B, RWDD4, S100A10, S100A13, S100A6, S100P, S1PR4, SAMD9, SAMD9L, SAMTOR, SAR1B, SASH3, SAT2, SCAMP1, SCFD1, SCO2, SCOC, SCP2, SDCBP2, SDR16C5, SEC22A, SEC61B, SECTM1, SELENOF, SELENOM, SELENOP, SELENOS, SELENOT, SERPINA1, SERTAD1, SERTAD3, SGCB, SGK1, SGMS1, SGMS2, SGPP1, SGSM3, SH2D1A, SH2D1B, SH3BGRL, SH3GLB1, SH3GLB2, SHOC2, SIGIRR, SIRAL1, SKAP2, SKP1, SLC17A5, SLC25A16, SLC25A17, SLC2A13, SLC30A7, SLC31A2, SLC35A1, SLC35A5, SLC40A1, SLC49A4, SLC50A1, SLC66A3, SMARCD3, SMDT1, SMIM14, SMIM19, SMIM30, SMIM5, SMIM7, SMPDL3A, SNAI3, SNAP23, SNAP29, SNAPC2, SNAPIN, SNX11, SNX24, SNX3, SNX6, SPATA18, SPCS1, SPCS3, SPDEF, SPINK4, SPPL2A, SPRING1, SPTLC1, SQOR, SRA1, SRGN, SSR2, SSR3, ST3GAL4, ST3GAL5, ST3GAL6, ST6GALNAC1, ST6GALNAC2, ST6GALNAC6, STAM2, STAT4, STING1, STK16, STK17A, STK17B, STOM, STX12, STX7, SUMF2, SURF1, SWT1, SYNGR2, SYNJ2BP, SYT8, SYTL1, TANK, TATDN3, TAX1BP3, TBC1D10A, TBC1D10C, TBC1D3G, TC2N, TCIRG1, TCN2, TCTN3, TEN1, TENT5A, TEX11, TFEC, TFF2, TFF3, TGFA, THAP3, THAP5, THAP6, THAP7, TICAM2, TIFA, TINAGL1, TINF2, TIPARP, TIPE2, TLE4, TLE5, TLR1, TLR3, TLR4, TLR5, TM2D1, TMBIM1, TMBIM4, TMC6, TMED3, TMED7, TMEM106B, TMEM125, TMEM128, TMEM134, TMEM141, TMEM144, TMEM14C, TMEM165, TMEM167A, TMEM167B, TMEM179B, TMEM218, TMEM219, TMEM256, TMEM263, TMEM266, TMEM267, TMEM37, TMEM50A, TMEM50B, TMEM59, TMEM61, TMEM9B, TMIGD2, TNF, TNFAIP8, TNFRSF14, TNFRSF1A, TNFSF10, TNFSF12, TNFSF12-TNFSF13, TNFSF13, TOP6BL, TOX, TP53I13, TP53I3, TP53INP1, TPGS1, TPRG1, TRAM1, TRAPPC5, TRAPPC6B, TRAPPC8, TRAT1, TRIM22, TRIM7, TRIOBP, TRIQK, TRMT10A, TSPAN1, TSPAN13, TSPAN17, TSPAN31, TSPO, TST, TSTD1, TTC33, TUSC1, TVP23C, TWSG1, TXK, TXNDC15, TXNL1, TYROBP, UBAP1, UBE2B, UBE2D3, UBE2J1, UBE2J2, UBE2Q2, UBE2W, UBLCP1, UBXN6, UFSP2, UGP2, UNC119, UNC13D, UPK3B, UPP1, UROS, USP15, USP33, VAMP3, VAMP4, VAPA, VCX, VMP1, VNN1, VPS37B, VPS4B, VSIG2, VSIR, WSB1, WSB2, XBP1, XTBD1, YIPF1, YIPF2, YIPF5, YPEL3, YPEL5, ZBTB32, ZBTB7C, ZC3H12C, ZCCHC10, ZFAND5, ZFAND6, ZMAT5, ZMYM6, ZMYND12, ZMYND15, ZNF24, ZNF25, ZNF396, ZNF684, ZNF688, ZNF846, ZNHIT1, ZSCAN30, ZSWIM7

Column: 13046_2024_3053_MOESM2_ESM.xlsx-Table_S3_RNA-Seq-GeneSymbol
Genes (551): AASS, ABAT, ABCD2, ABCG1, ABHD4, ABLIM3, ACACB, ACHE, ACKR5, ACP7, ACRV1, ADAM32, ADAMTS12, ADCY4, ADGRB1, ADGRF1, ADGRF3, ADGRG5, ADM, ADRB2, AK5, AKR1C1, AKR1C2, AKR1C3, ALDH8A1, ALKAL2, AMZ1, ANGPT2, ANKRD1, ANKRD46, ANO1, ANTXR2, ANXA8, ANXA8L1, AOAH, AOC2, APOBEC3D, APOL3, AQP3, AREG, ARHGAP11B, ARHGAP20, ARHGEF33, ARL14, ARRDC3, ARSD, ASAH2, ATOH7, AUH, B3GALT1, B3GNT7, BCAR3, BCAS1, BCO2, BDNF, BEST1, BIRC3, BMF, BRME1, BSPRY, C10orf143, C11orf65, C1QTNF2, C1orf116, C1orf87, C20orf144, C20orf204, C22orf39, C2orf15, C2orf66, C4A, C5AR1, C6orf15, C8orf58, C9orf152, CABCOCO1, CALB1, CALCR, CALML6, CAPSL, CASP1, CATSPERB, CCDC181, CCDC184, CCDC51, CCL2, CCM2L, CCN1, CD14, CD200R1, CD4, CD96, CDC42EP5, CDC45, CDK5R2, CEL, CEMIP2, CEND1, CENPH, CENPU, CFAP184, CFAP221, CFAP57, CFD, CHAC1, CHPF, CITED2, CKLF, CKMT1B, CLDN11, CLIP4, CLMB, CMYA5, CNTN5, COL26A1, COL6A6, COLQ, CORO1A, CPA4, CPT1C, CREG2, CRHR2, CRPPA, CSF2, CSRP3, CTSS, CXCL8, CXCR4, CYBRD1, CYP24A1, CYP2A6, CYP2D7, CYP2E1, CYP3A7, CZIB, DCAF4L1, DCDC1, DCHS1, DCLK1, DDIT3, DDIT4, DDR2, DDX25, DDX3Y, DDX47, DEPDC4, DHCR24, DHFR, DISP2, DKK1, DLG2, DLK2, DMC1, DNAAF1, DNAH7, DNAI3, DNAI4, DNER, DPY19L2, DUSP4, DUSP5, DUSP6, DYNLRB2, DZIP1L, ECM2, EFCAB6, EGF, EID3, EIF1AY, EIF2D, ELL3, EMP1, ENPP5, EPHX2, EPO, ERC2, EREG, ERRFI1, ESPNL, FAM20A, FAM237B, FANCD2, FANCL, FANK1, FBP1, FBXO32, FBXO43, FGF22, FHIP2A, FIGNL2, FITM1, FOXJ1, FREY1, FRG2, FRZB, FST, GABARAPL1, GABRR2, GARIN1A, GCNT7, GCOM1, GEM, GFRA3, GJD3, GLP2R, GNAT2, GNB3, GNE, GNG13, GPR137B, GPR156, GPR19, GPR3, GPRC5A, GPRC5C, GRAMD2A, GREB1, GRIN3B, GSDME, GSTM2, GUCA1B, GZMB, H2BC26, H4C1, HACD4, HAUS4, HAVCR2, HBP1, HECA, HECW1, HERPUD1, HES4, HHIP, HIRIP3, HMGA2, HMOX1, HSD11B1L, HSD17B13, HSD17B6, HSPE1-MOB4, HTR2C, HTR7, HYAL1, IER3, IFI27, IFI35, IFI44, IFI6, IFITM10, IFNE, IFT70A, IGFL1, IL12RB2, IL13RA2, IL18, IL1RAPL1, IL1RN, IL20RB, IL6R, IL7R, INKA1, INSL6, IRAK1, IRS2, ITGA10, ITGB1BP2, ITGB2, IZUMO1, JUN, KCNC1, KCNJ5, KCNK1, KCNMB2, KCNT1, KIAA1217, KLHL41, KLRD1, KRT14, KRT17, KRT3, KRT34, KRT37, KRT38, KRTAP3-1, KYAT1, LAG3, LANCL3, LASP1NB, LATS2, LCN12, LEMD1, LIME1, LIPH, LMTK3, LOXL4, LRIT3, LRP10, LRRIQ3, LRTM3, LSMEM1, LURAP1L, LVRN, LY6G5C, LYPD5, LYPD6B, LZTFL1, MADCAM1, MAGED1, MAJIN, MAMDC4, MAPK10, MAPK4, MAPRE3, MARCHF4, MATN1, MBOAT4, MEF2B, MESP2, MGARP, MICAL2, MKX, MLANA, MMP13, MPP4, MPZL3, MRAP, MROH6, MSANTD4, MTNR1A, MUSK, MYG1, MYH15, MYLK2, MYT1, MYZAP, NAALAD2, NDRG4, NEFH, NEGR1, NHLRC1, NHSL2, NIM1K, NKX3-2, NLRP3, NME1-NME2, NOG, NOTCH2NLA, NOTUM, NPAS3, NPM1, NPR2, NPR3, NR1H3, NRXN2, NUP210L, NUTM2B, OLFML2A, OPRD1, OSCP1, OTOP2, OTUD1, OVGP1, PADI1, PALM3, PAPLN, PAQR9, PCP4, PDE4D, PDK4, PDZK1, PEX11G, PHKG1, PIERCE1, PIF1, PIM1, PJVK, PKN3, PLA2G10, PLA2G15, PLAC1, PLAC9, PLCXD2, PLEKHA4, PLEKHG4, PLIN1, POLA1, POLD1, POU2F2, POU4F3, POU5F2, PROCA1, PRR22, PRSS22, PRSS33, PSMA3, PSMA4, PTBP2, PTCHD4, PTER, PTGER2, PTHLH, PTPRJ, RAB26, RAB9B, RAD9B, RAET1G, RASA4, RASGEF1C, RASGRF1, RASIP1, RCAN2, RDH16, RDM1, REC8, REPS2, RGPD2, RGPD3, RGS5, RNF128, RNF149, RNF38, ROPN1L, RP1L1, RPE65, RPL36A-HNRNPH2, RRH, RSKR, RSPH1, RSPH4A, RTP3, S100A1, S1PR1, SACK1E, SAMSN1, SBK3, SCN1B, SERPINB8, SERPINE2, SERPINE3, SESN2, SESN3, SF3B3, SGK1, SIGLEC10, SLC16A6, SLC17A5, SLC25A19, SLC26A3, SLC2A3, SLC35F4, SLC4A8, SLC5A1, SLC5A3, SLC6A4, SLC9A4, SLC9A9, SLCO1B1, SMIM3, SMPD1, SOAT2, SORD, SOX7, SPATA13, SPATA32, SPATA4, SPATA7, SPATC1, SPMIP6, SPRY4, SPTBN4, SPTBN5, SPX, SREBF1, SRGAP1, SRGAP2B, SSTR2, STAC3, STC2, STH, STYK1, SUDS3, SV2A, SYNGR2, SYNJ2BP-COX16, SYTL5, TAF7L, TAS2R19, TAS2R5, TBCEL-TECTA, TBX2, TCP10L, TECTA, TESK2, THBS4, TIPE3, TLR3, TM4SF1, TM4SF18, TMC2, TMEM151A, TMEM184A, TMEM198, TMEM25, TMEM272, TMEM31, TMEM64, TMEM91, TMOD4, TNFRSF1B, TOB1, TOGARAM1, TOGARAM2, TOR4A, TP53INP1, TPH1, TRANK1, TRAPPC2B, TRIM34, TRIM66, TRIML2, TRIQK, TSACC, TTC29, TUBB8, UPK3BL2, UPP2, USP9Y, VWA7, WDR86, WNT10B, YJEFN3, YPEL2, YPEL5, ZBED8, ZCCHC24, ZFP2, ZFP36L1, ZFY, ZG16B, ZNF114, ZNF233, ZNF25, ZNF300, ZNF439, ZNF528, ZNF543, ZNF587B, ZNF610, ZNF619, ZSCAN18, ZXDA
